Paper: PMC11061587
Gene lists read by software from the paper's tables and supplementary files (Rummagene). Names were converted to human gene symbols, whatever the organism studied; row order is not kept.

Column: bcd-23-0106_supplementary_tables_1-11_suppst1.pdf-1-ABL1
Genes (19): ABL2 ALK BCL11A BCL11B BCL2 BCL6 BCR BTG1 CIITA COL1A1 CREBBP CRLF2 CSF1R DEK DUSP22 EGFR ELL ELN EML4

Column: bcd-23-0106_supplementary_tables_1-11_suppst1.pdf-1-EP300
Genes (19): EPOR ERBB2 ERG ETV1 ETV6 EWSR1 FGFR1 FGFR2 FGFR3 HOXA11 HOXA13 HOXA3 HOXA9 IGH IGK IGL IL3 JAK1 JAK2

Column: bcd-23-0106_supplementary_tables_1-11_suppst1.pdf-1-JAK3
Genes (19): AFDN KMT2A LMO1 LMO2 LYL1 MLLT1 MLLT10 MLLT3 MLLT6 MYB MYC NCOA2 NOTCH1 NTRK1 NTRK2 NTRK3 NUP214 NUP98 P2RY8

Column: bcd-23-0106_supplementary_tables_1-11_suppst1.pdf-1-PAX5
Genes (19): NSD2 PCM1 PDGFRA PDGFRB PICALM RET ROS1 RUNX1 SNX29 TAL1 TAL2 TCF3 TCL1A TEC TFE3 TFEB TLX1 TLX3 ZNF384

Column: bcd-23-0106_supplementary_tables_1-11_suppst1.pdf-6-Gene
Genes (9): ATM BRCA2 CHEK2 FANCC MEN1 MUTYH RET TP53 VHL
